Gene lists read by software from the paper's tables and supplementary files (Rummagene). Names were converted to human gene symbols, whatever the organism studied; row order is not kept.

Genes (33): HMGCS2 DUT KARS1 UCHL5 CFHR3 SLC25A34 SLC25A24 EHHADH PC COX17 ALAS2 PRIM1 CYB5R2 ABAT BCKDHB ISCU CPT1B ACSL5 SLC25A44 ACAT2 SLC25A25 MRPS6 PNKD SLC25A22 AGPAT5 MTDH NOC3L FMC1 MTHFD1L SLC25A35 SPR SLC25A27 PHYHIPL
Column: medscimonit-26-e923146.nxml--Unnamed_0
Caption: The primers used in this study are listed in **Table 2**  Primers used in this studyFHEHHADHACAT2ATP5C1BCKDHBHMGCS2PCSPRCPT1BPRIM1GAPDH

Genes (11): PRIM1 ATP5F1C CPT1B FH GAPDH BCKDHB PC SPR HMGCS2 EHHADH ACAT2
Column: medscimonit-26-e923146.nxml--Gene_name
Caption: The primers used in this study are listed in **Table 2**  Primers used in this studyFHEHHADHACAT2ATP5C1BCKDHBHMGCS2PCSPRCPT1BPRIM1GAPDH

Paper: PMC7177039
